Paper: PMC5785756
Gene lists read by software from the paper's tables and supplementary files (Rummagene). Names were converted to human gene symbols, whatever the organism studied; row order is not kept.

Column: bjc2017450a.nxml--Unnamed_1
Caption: from fresh-frozen tumour and blood. Eighteen somatic mutations were identified but no MED12 mutation (**Table 3**)  Somatic mutations identified by whole exome sequencing of a single borderline phyllodes tumourRBM15VASH2ROBO3TRIM49CCAND2PLA2G4FNEBENKURYIPF1PCDHA11FAM58ALIMA1CACNA1SZNF280DRALGAPA1SSC5DBRSK2BCAS4
Genes (17): BCAS4, CAND2, ZNF280D, LIMA1, ROBO3, NEB, YIPF1, CACNA1S, VASH2, BRSK2, CCNQ, SSC5D, ENKUR, TRIM49C, RALGAPA1, PCDHA11, PLA2G4F
